Paper: PMC4831801
Gene lists read by software from the paper's tables and supplementary files (Rummagene). Names were converted to human gene symbols, whatever the organism studied; row order is not kept.

Column: pone.0153311.s001.docx-0-Gene_name
Caption: green. Gene-specific exon spanning primers were designed using the Primer3 program as described previously (**S1 Table**)  Primer sequences for RT-qPCR used in the study.(DOCX)  Click here for additional data file
Genes (8): CTNNB1, EGR2, IL6, LIPG, PPIA, TCF12, WNT11, WNT9B

Column: pone.0153311.s002.docx-0-Symbol
Caption: selected. The upregulated DEGs included 19 genes; whereas, the downregulated DEGs included 110 genes (**S2**)  List of up-regulated DEGs related to fecundity in LLG compared with SLG.(DOCX)  Click here for additional data file
Genes (18): AREG, ATF3, CD86, CHI3L1, EGR2, HBEGF, LIPG, NFKBIZ, PDPN, PLAT, PLAUR, PPP1R15A, PTGS1, SCN2A, SPP1, SPRY2, XIRP1, ZNF385D

Column: pone.0153311.s003.docx-0-Symbol
Caption: upregulated DEGs included 19 genes; whereas, the downregulated DEGs included 110 genes (S2 and **S3**)  List of down-regulated DEGs related to fecundity in LLG compared with SLG.(DOCX)  Click here for additional data file
Genes (106): A2ML1, ACTG2, ADAMTS8, ALDH1A2, ANKH, ANKRD9, ANTKMT, APOB, BCAR1, BCAS1, CAVIN3, CDH17, CDHR2, CDHR5, CFB, CHPF, CHRDL1, CHST3, CNN1, COL1A2, COL3A1, COL4A2, COL5A1, COL7A1, CREB3L3, CRNN, CYP2W1, DAGLA, DAO, DSG1, EMILIN1, EPS8L3, EVPL, F10, FAM174B, FAM89A, FBLN5, FBP2, GJB1, GLDN, GPR153, HAL, HNF4A, IGFBP1, IGFBP5, IGSF23, IL21R, ITIH4, KCNK5, KRT1, KRT13, KRT14, KRT15, KRT20, KRT4, KRT5, KRT77, LCN15, LGALS2, LOX, LTBP2, MAMDC4, MAOB, MMP8, MPV17L2, MUC4, MXRA5, NPC1L1, PAPSS2, PCDH1, PCK1, PIM3, PPL, PPP1R3D, PRAP1, PRKG2, RBP2, RBP4, REG4, RIPK4, ROS1, SCARA5, SDK1, SH3GL2, SLC15A1, SLC16A3, SLC2A8, SLC38A10, SLC45A3, SLC45A4, SLC5A1, SLC5A6, SLC6A19, SLC75A1, SLIT3, SPOCK3, SYNM, THBS2, TM4SF20, TOR4A, TRIM3, UPK1A, USH1C, VAT1L, VIL1, ZFYVE21
